Paper: PMC7684543
Gene lists read by software from the paper's tables and supplementary files (Rummagene). Names were converted to human gene symbols, whatever the organism studied; row order is not kept.

Column: CroatMedJ_61_0450.nxml--Relative_expression
Caption: found a significant negative correlation between Gleason score and KLK14 in the non-recurrent group (**Table 3**)  Differences in kallikreins expression between tumor and control samples, and correlations between gene expression of kallikreins, serum prostate specific antigen (PSA), and Gleason score*GenesKLK1KLK2KLK3KLK4KLK5KLK6KLK7KLK8KLK9KLK10KLK11KLK12KLK13KLK14KLK15
Genes (15): KLK14 KLK13 KLK5 KLK9 KLK1 KLK10 KLK2 KLK15 KLK4 KLK11 KLK8 KLK3 KLK12 KLK6 KLK7
